Paper: PMC8964673
Source: Rummagene, which extracts columns of genes from supplementary tables. Genes are given as human symbols even where the study used another organism, and not in the table's order.

Column: 41408_2022_644_MOESM1_ESM.docx-4-Biomarker
Caption: novo DLBCL. A flow chart describing the cohort selection was displayed in Supplementary Fig. **1a**  Supplemental Materials
Genes (5): MME, BCL2, BCL6, MYC, TNFRSF8

Column: 41408_2022_644_MOESM1_ESM.docx-5-NF-κB_signaling_pathway
Caption: novo DLBCL. A flow chart describing the cohort selection was displayed in Supplementary Fig. **1a**  Supplemental Materials
Genes (6): CIITA, ARID1A, SOCS1, LYN, CREBBP, TNFAIP3

Column: 41408_2022_644_MOESM1_ESM.docx-5-NF-κB_signaling_pathway_1
Caption: novo DLBCL. A flow chart describing the cohort selection was displayed in Supplementary Fig. **1a**  Supplemental Materials
Genes (6): EP300, TET2, CD58, TNFRSF14, B2M, MYD88
